Paper: PMC10579972
Source: Rummagene, which extracts columns of genes from supplementary tables. Genes are given as human symbols even where the study used another organism, and not in the table's order.

Column: ih2200078.nxml--Gene
Caption: no differences in the AICDA gene expression and low BCL6 expression (Supplemental Fig. 3, **Table III**)  Summary p values using Stouffer’s method from meta-analysis of three publicly available microarray datasets involving comparisons between IBM and healthy control muscle biopsiesAICDABCL6CDK1IRF4IRF8MYCPAX5PRDM1SDC1TNFXBP1
Genes (11): XBP1, MYC, BCL6, PRDM1, CDK1, AICDA, PAX5, IRF8, SDC1, IRF4, TNF
